Paper: PMC11035947
Source: Rummagene, which extracts columns of genes from supplementary tables. Genes are given as human symbols even where the study used another organism, and not in the table's order.

Column: mmc4.docx-0-Antibody
Genes (7): AURKA, BCL2, GAPDH, CCNA1, CCNB1, CCND1, E2F1
